Paper: PMC11472657
Gene lists read by software from the paper's tables and supplementary files (Rummagene). Names were converted to human gene symbols, whatever the organism studied; row order is not kept.

Column: Beilstein_J_Nanotechnol-15-1238-s003.xlsx-table1-Unnamed_53
Genes (128): A1BG, A2M, ADCY5, AFM, AGT, AHSG, ALB, AMBP, APOA1, APOA2, APOA4, APOB, APOC1, APOC3, APOD, APOE, APOH, APOL1, AZGP1, BAZ2A, BTF3, C1QA, C1QB, C1QC, C1R, C1RL, C1S, C2CD3, C3, C6, C8A, C8B, C8G, CCDC18, CELA2B, CEP170, CFH, CFP, CHMP4A, CLU, CNDP1, CNNM4, COMP, CP, CPN2, CYP2E1, DENND2A, F11, F12, F2, F5, FAM13A, FGA, FGB, FGG, FN1, GC, GCAT, GLIS3, GRTP1, GSN, GTF2B, HABP2, HP, HPX, HRG, HSD11B1L, IGFALS, IGL, IGLL1, ITIH1, ITIH2, ITIH4, KLHL28, KLKB1, KNG1, KRT1, KRT10, KRT2, KRT9, LMBRD2, LPA, LRG1, LUM, MACO1, MAPKAPK5, MUC19, NCAPG2, ORM1, ORM2, PAK2, PCYOX1, PDF, PGLYRP2, PLG, PON1, PREX2, PRG4, PROC, PROS1, QSOX1, SELENOP, SERPINA1, SERPINA3, SERPINA5, SERPINA6, SERPINC1, SERPIND1, SERPINF1, SERPINF2, SERPING1, SGSM1, SIGLEC16, SKA1, SPP2, SPTBN4, SPTLC2, SQLE, ST3GAL6, STEAP2, TBCCD1, TBXT, TF, THBS3, TSSK2, TTR, VTN, WARS1

Column: Beilstein_J_Nanotechnol-15-1238-s003.xlsx-table2-Unnamed_53; Beilstein_J_Nanotechnol-15-1238-s003.xlsx-table3-Unnamed_53
Genes (97): A1BG, A2M, AFM, AGT, AHSG, ALB, AMBP, APOA1, APOA2, APOA4, APOB, APOC1, APOC3, APOD, APOE, APOH, APOL1, AZGP1, C1QA, C1QB, C1QC, C1R, C1RL, C1S, C2CD3, C3, C6, C8A, C8B, C8G, CCDC18, CFH, CFP, CHMP4A, CLU, COMP, CP, CPN2, F11, F12, F2, F5, FGA, FGB, FGG, FN1, GC, GSN, HABP2, HP, HPX, HRG, IGFALS, IGL, IGLL1, ITIH1, ITIH2, ITIH4, KLKB1, KNG1, KRT1, KRT10, KRT2, KRT9, LPA, LRG1, LUM, MACO1, MUC19, ORM1, ORM2, PCYOX1, PGLYRP2, PLG, PON1, PRG4, PROC, PROS1, QSOX1, SELENOP, SERPINA1, SERPINA3, SERPINA5, SERPINA6, SERPINC1, SERPIND1, SERPINF1, SERPINF2, SERPING1, SIGLEC16, SPTBN4, ST3GAL6, TBCCD1, TBXT, TF, TTR, VTN

Column: Beilstein_J_Nanotechnol-15-1238-s003.xlsx-table4-Unnamed_53
Genes (95): A1BG, A2M, AFM, AGT, AHSG, ALB, AMBP, APOA1, APOA2, APOA4, APOB, APOC1, APOC3, APOD, APOE, APOH, APOL1, AZGP1, C1QA, C1QB, C1QC, C1R, C1RL, C1S, C2CD3, C3, C8A, C8B, C8G, CFH, CFP, CHMP4A, CLU, COMP, CP, CPN2, F11, F12, F2, F5, FGA, FGB, FGG, FN1, GC, GSN, HABP2, HP, HPX, HRG, IGFALS, IGL, IGLL1, ITIH1, ITIH2, ITIH4, KLKB1, KNG1, KRT1, KRT10, KRT2, KRT9, LPA, LRG1, LUM, MACO1, MUC19, ORM1, ORM2, PCYOX1, PGLYRP2, PLG, PON1, PRG4, PROC, PROS1, QSOX1, SELENOP, SERPINA1, SERPINA3, SERPINA5, SERPINA6, SERPINC1, SERPIND1, SERPINF1, SERPINF2, SERPING1, SIGLEC16, SPTBN4, ST3GAL6, TBCCD1, TBXT, TF, TTR, VTN

Column: Beilstein_J_Nanotechnol-15-1238-s003.xlsx-table6-Unnamed_17
Genes (94): A1BG, A2M, AFM, AGT, AHSG, ALB, AMBP, APOA1, APOA2, APOA4, APOB, APOC1, APOC3, APOD, APOE, APOH, APOL1, AZGP1, C1QA, C1QB, C1QC, C1R, C1RL, C1S, C2CD3, C3, C8A, C8B, C8G, CFH, CFP, CHMP4A, CLU, COMP, CP, CPN2, F11, F12, F2, F5, FGA, FGB, FGG, FN1, GC, GSN, HABP2, HP, HPX, HRG, IGFALS, IGL, IGLL1, ITIH1, ITIH2, ITIH4, KLKB1, KNG1, KRT1, KRT10, KRT2, KRT9, LPA, LRG1, LUM, MACO1, MUC19, ORM1, ORM2, PCYOX1, PGLYRP2, PLG, PON1, PRG4, PROC, PROS1, QSOX1, SELENOP, SERPINA1, SERPINA3, SERPINA5, SERPINA6, SERPINC1, SERPIND1, SERPINF1, SERPINF2, SERPING1, SIGLEC16, SPTBN4, ST3GAL6, TBCCD1, TF, TTR, VTN

Column: Beilstein_J_Nanotechnol-15-1238-s003.xlsx-table9-Unnamed_21
Genes (45): A2M, AGT, AHSG, ALB, APOA1, APOA2, APOA4, APOB, APOD, APOE, C1QA, C1QB, C1QC, C1R, C8A, C8B, CP, F12, F2, F5, FGA, FGB, FGG, FN1, GC, GSN, HP, HRG, IGFALS, IGL, ITIH4, KLKB1, KNG1, LPA, ORM2, PON1, SELENOP, SERPINA1, SERPINC1, SERPINF2, SERPING1, SIGLEC16, SPTBN4, TF, TTR
